Paper: PMC11537842
Source: Rummagene, which extracts columns of genes from supplementary tables. Genes are given as human symbols even where the study used another organism, and not in the table's order.

Column: v1.xml-Table_1-Symbol
Genes (22): AHI1, CKS1B, EPB41L4A, EPS15, FHOD1, FLNA, HLA-E, HMGB3, HPRT1, KLHL5, MCM5, NIP7, PFDN2, REEP5, SLAMF7, TAGLN2, TARBP1, TLR1, TMEM184B, TMEM59, URB2, YIPF1
